Gene lists read by software from the paper's tables and supplementary files (Rummagene). Names were converted to human gene symbols, whatever the organism studied; row order is not kept.

Genes (110): ARHGAP19 ARHGAP29 ARHGDIG ARL4D ARMC2 ARSB B4GALT2 B4GALT4 BANK1 BCO1 CACNA1I CACNB4 CKB CMKLR1 CMYA5 COL15A1 CORO2A CREG1 CRYBG2 CTDSPL CTNNAL1 CXADR CYP51A1 DHCR7 DNAJC27 DNPH1 DYRK3 E2F2 EFR3B EGFL7 EPHX1 FADS2 FADS6 FAM81A FCGRT FKBP10 GATM GCAT GDPD1 GGT1 GRTP1 GTF2IRD1 H1-4 H3C3 HDAC11 HMGB3 HMGCS1 HSD17B7 IDI1 ITIH5 JPT2 KCNB1 KLHL30 LANCL3 LIPG LRR1 LRRC75B MARCKSL1 MCAM MCRIP2 ME1 MICAL2 MKI67 MYO19 NCS1 NEFH NKAIN1 NLRP10 NOL3 NPTXR NRP2 NT5DC2 OSBPL3 PAQR4 PARM1 PHF19 PIK3R3 PLA2G4C PLEK PLEKHA8 PMVK PRAG1 PTPN4 PTPN5 RASL12 REC8 RECQL4 ROM1 RPS6KA2 RUNX1 SAMD3 SCD SCD5 SH3D19 SLC16A10 SLC1A4 SLC4A10 SPAG4 ST3GAL5 ST3GAL6 SUSD2 TET1 TLCD2 TMEM97 TOX TRIP13 TUBB3 WSCD2 ZFPM1 ZNF750
Column: 41590_2025_2185_MOESM8_ESM.xlsx-TAB_F_Common_down-Common_downregulated_transcripts_WT_PTGIR_OE_and_Keap1-_-_iloprost_treated

Genes (243): ABCB4 ABCB9 ACER2 ACOXL ACP3 ACVR2A ACVRL1 ADAMTS14 ADGRG5 ADORA2B ADORA3 AHNAK2 AHR AHRR AR ARAP3 ARHGEF5 ARID5A ATF3 AVIL AZIN2 B3GALT5 B4GALNT4 BACE1 BCL3 CABLES1 CALCOCO1 CAV2 CCR7 CD274 CD68 CDH1 CDH23 CEACAM16 CIITA CNIH2 COL18A1 COL27A1 COL6A2 CREM CRISP1 CSF1 CTLA4 CYP11A1 CYP39A1 CYSLTR1 DGAT1 DNAH17 DNAI4 DNM1 DRC10 DSG2 DTX4 DYNLT2B DYNLT5 ECM1 EEIG1 EIF2AK3 EMP1 ENAH ESPN EVA1B FAM20A FAM227A FASLG FBXO32 FGFR1 FGL2 FOSL2 FRAT1 FRMD4B FUT7 FXYD7 GAB2 GALNT9 GBP2 GBP5 GCH1 GCNT1 GCNT4 GIPC3 GPLD1 GPR141 GPR146 GPR18 GSDME GSN HAVCR2 HCK HIF1A HIP1R HK3 ICA1 ICOS ICOSLG IFITM1 IFITM2 IFNGR1 IFNGR2 IGFBP7 IGSF5 IKZF2 IKZF4 IL12RB2 IL18 IL18BP IL4 IL7R IRAK2 IRS2 ITGB3 KDR KIF13A KIF1A KIT KLRC1 KLRC2 KLRD1 KLRK1 LAMA5 LAT2 LDAF1 LDLRAD4 LIMS2 LMNA LMTK3 LRP12 LRRC32 LSR LTB4R LTBP3 LYRM1 LYST MAFF MAPK11 MAPK12 MCF2L MEGF11 METRNL MNMIP1 MXD1 MYO1E MYOF NAT9 NCAM2 NCF1 NEURL3 NLRP6 NRN1 OTOS P2RY10 P2RY14 PATJ PDCD1 PDE3B PDE4B PDE4D PDE8A PHLPP1 PIWIL2 PKHD1L1 PLAUR PLCL1 PLD3 PLIN2 PMEPA1 PPARG PPP1R16B PRICKLE1 PRNP PRRT1 PRSS12 PRSS16 PTPN13 PTPRG PYGL RAB20 RAMP3 RAP1GAP RASGRP4 RBM20 RGS1 RGS16 RHOD RHOQ RNF125 RNF39 RSPH9 RTL5 RUNDC3B RYR1 S100A1 SAMD11 SCN1B SCRT1 SEMA6D SH3BP5 SHISA2 SIK1 SIPA1L1 SLA2 SLC15A1 SLC24A3 SLC37A2 SLC6A19 SMIM3 SOCS1 SPEF2 SPIN4 SPO11 SPRY1 SRC ST6GALNAC2 STYK1 SULT2B1 SYNPO SYTL3 TAFA3 TBKBP1 TBX6 TCF4 TEX2 TGM2 TMEM140 TMEM141 TMEM273 TMEM64 TNFAIP3 TNFRSF18 TNFRSF4 TNFRSF8 TNFRSF9 TNFSF11 TNFSF13B TRIB1 TUBA8 UNC5B UPP1 VPS37B VWA3B YPEL4 ZBP1 ZBTB32
Column: 41590_2025_2185_MOESM8_ESM.xlsx-TAB_H_Common_up-Common_upregulated_transcripts_WT_PTGIR_OE_and_Keap1-_-_iloprost_treated

Paper: PMC12208871
